Source: Rummagene, which extracts columns of genes from supplementary tables. Genes are given as human symbols even where the study used another organism, and not in the table's order.

Genes (1031): AACS, AAK1, AARS1, ABCA1, ABCD3, ABHD4, ABLIM3, ACAD11, ACBD3, ACKR3, ACOT13, ACOX2, ACTA2, ACVR1, ADAM17, ADAMTS7, ADGRF4, ADGRG1, ADM2, AGR2, AHNAK2, AJUBA, AKAP17A, AKNA, AKR1B1, AKR1C2, AKR1C3, ALDH1A1, ALDH1L2, ALDH3A1, ALDH3B1, ALG12, ALG2, ALS2CL, AMIGO2, ANK2, ANKRD1, ANKRD11, ANLN, ANO6, ANPEP, ANXA5, ANXA6, AOPEP, AP3D1, APBB2, ARF4, ARFGAP3, ARHGAP29, ARHGDIA, ARHGEF16, ARHGEF2, ARHGEF28, ARHGEF39, ARL1, ARL4C, ARL6IP1, ARMCX3, ARRB2, ASAP2, ASF1B, ASNS, ASPM, ATAD2, ATF2, ATF3, ATF4, ATF7IP2, ATG13, ATOH8, ATOSA, ATOSB, ATP2A2, ATP2B4, ATP9A, AURKA, AURKB, AVPI1, BASP1, BBC3, BCAT1, BEX2, BEX4, BHLHA15, BHLHE40, BIRC5, BLM, BMF, BNC1, BNIP3L, BORCS6, BTG2, BUB1, BUB1B, C11orf86, C14orf132, C1R, C1S, C1orf21, C21orf58, C3, CA12, CA8, CABLES1, CACNA1G, CACYBP, CALM3, CALR, CALU, CANX, CAPN2, CARHSP1, CARS1, CAV1, CAV2, CBLB, CBLN2, CBS, CBX1, CBX2, CBX4, CCDC90B, CCN2, CCNA2, CCNB1, CCNB1IP1, CCNB2, CCND3, CCNF, CCNG2, CCPG1, CD55, CD63, CD68, CDC20, CDC25B, CDC42EP1, CDCA2, CDCA3, CDCA5, CDCA7, CDCA8, CDH15, CDH2, CDK1, CDK2, CDK2AP2, CDKN1A, CDKN2C, CDKN3, CDT1, CDV3, CEBPG, CEMIP2, CENPA, CENPE, CENPF, CENPI, CENPO, CENPU, CEP55, CETN2, CGB8, CHAC1, CHAF1A, CHAF1B, CHD2, CHP1, CHPF, CIP2A, CIT, CKAP2, CKAP4, CKS2, CLCN3, CLDN2, CLGN, CLIC1, CLIC4, CLIP1, CLIP4, CLN6, CLN8, CLSPN, CMIP, CNP, CNTNAP1, CNTNAP3, COL4A1, COPA, COPG1, CPLX2, CPS1, CREB3L2, CRELD1, CRELD2, CRTAC1, CSGALNACT1, CSNK1G1, CTBP2, CTSV, CYB561, CYB561A3, CYB5A, CYBRD1, CYFIP2, CYP1B1, CYP24A1, CYP2S1, CYP4F11, CYP4V2, CYP51A1, DAD1, DAP, DAPK1, DAW1, DCP1B, DDIT3, DDIT4, DDOST, DEPDC1B, DERL2, DERL3, DGAT2, DGKA, DHCR7, DHFR, DKK3, DLGAP5, DNA2, DNAJB11, DNAJB9, DNAJC10, DNAJC3, DNAJC9, DNMT1, DPYSL2, DPYSL5, DSCC1, DSE, DTYMK, DUSP5, DUSP6, DUT, DYNC2I2, DYSF, E2F1, E2F2, E2F8, ECM2, EDA2R, EDEM1, EDEM3, EEIG1, EFHD2, EFR3B, EGFR, EGLN1, EGR1, EHD1, EIF1, EIF2A, EIF2AK3, EIF2S2, EIF4EBP1, EML2, EMP1, ENTPD7, EPB41, EPRS1, ERCC6L, ERLEC1, ERN1, ERO1B, ERP44, ERRFI1, ESPL1, ETS1, ETS2, ETV5, EVA1C, EVI5L, EXO1, EXPH5, EZH2, F2RL2, FAM111B, FAM114A1, FAM156B, FAM174B, FAM3C, FAM50A, FANCA, FANCD2, FANCI, FAS, FBN2, FBXO16, FBXO21, FBXO25, FBXO4, FBXW10, FBXW10B, FCN3, FDFT1, FDPS, FDXR, FEN1, FGF2, FGFR1, FGFR4, FHL1, FHL2, FICD, FIRRM, FKBP11, FKBP2, FKBP4, FKBP5, FLNB, FLNC, FLRT2, FLYWCH1, FMNL1, FNDC3B, FNTB, FOSL2, FOXM1, FOXRED2, FRMD6, FST, FTSJ1, FUS, GABRA5, GABRB3, GADD45A, GALK2, GCC1, GDF15, GFPT1, GGH, GINS1, GINS2, GINS3, GINS4, GMNN, GMPPA, GMPPB, GNAI1, GOLGA2, GOLGA5, GOLGB1, GOLPH3L, GORASP2, GOT1, GPD1L, GPRIN2, GPRIN3, GPSM2, GPT2, GPX2, GRAMD1B, GRB10, GRWD1, GTPBP2, GTSE1, H1-10, H2AX, H3-3A, HABP4, HAS3, HAT1, HAX1, HCN2, HDLBP, HEG1, HELLS, HERC4, HERPUD1, HEXIM1, HID1, HIVEP1, HJURP, HKDC1, HM13, HMGB1, HMGB2, HMGB3, HMGCR, HMGCS1, HMGN2, HMGN3, HNRNPA2B1, HNRNPL, HSD17B7, HSP90AA1, HSP90B1, HSPA13, HSPA1A, HSPA5, HSPE1, HTRA3, HYOU1, IARS1, IBTK, ICMT, ID1, ID2, ID4, IDH1, IDI1, IDS, IER5L, IFFO2, IFI16, IFIT2, IFRD1, IGDCC4, IGF2BP2, IGFBP4, IGFBP6, IGSF3, IL11, IL1A, IL20RB, IL31RA, IL33R, INA, INCENP, INPP4B, INSIG1, IQCB1, IRF2BP1, IRS1, ISOC2, ITGA2, ITGA3, ITGAV, ITGB4, ITGB5, ITM2C, ITPKC, JDP2, JUN, KANK3, KCNG1, KCNQ3, KDELR3, KDM4A, KDM6B, KDM7A, KHK, KIF11, KIF15, KIF16B, KIF18A, KIF18B, KIF20A, KIF20B, KIF22, KIF23, KIF2C, KIF3C, KIF4A, KIFC1, KIFC3, KLF4, KLF5, KLF7, KLHL23, KNTC1, KPNA2, KRCC1, KRT19, KRT80, KYNU, LACC1, LACTB, LAMA3, LAMB3, LAMC2, LAMP3, LARP1B, LARP6, LDHA, LGALS3, LGR4, LIG1, LIPA, LITAF, LMAN1, LMCD1, LMNB1, LMNB2, LONP1, LPIN1, LRIF1, LRP1, LSS, LURAP1L, LYPD1, LYSMD3, LYST, MACROH2A1, MAD2L1, MAFF, MAGT1, MALT1, MAML3, MAN2A1, MANF, MAP1B, MAP1LC3B, MAP2K6, MAP3K14, MAP7, MAPK6, MARCHF4, MARCKSL1, MAZ, MBD6, MBNL2, MCFD2, MCM10, MCM2, MCM3, MCM4, MCM5, MCM6, MCM7, MDM2, ME1, MEF2A, MELK, MESD, MGAT5B, MIA3, MICAL2, MICALL1, MID1, MID1IP1, MIS12, MIS18BP1, MKI67, MKNK2, MMD, MMP15, MOCOS, MORC4, MPV17L2, MSC, MSH6, MSMO1, MSTO1, MTDH, MTFR1, MTHFD1L, MTHFD2, MTMR4, MTUS1, MVD, MXD1, MXD3, MYBL2, MYC, MYDGF, MYH10, MYOF, N4BP2, NAA40, NAMPT, NANS, NARS1, NASP, NAV3, NCALD, NCAPD2, NCAPD3, NCAPG, NCAPG2, NCAPH, NCF2, NCKAP5, NDRG1, NEK2, NES, NFATC2, NFIL3, NFKBIA, NFXL1, NGF, NIBAN1, NID2, NIPAL4, NLRP1, NLRP2, NMRK1, NOTCH3, NPTX1, NR0B1, NRM, NSDHL, NT5C2, NTN4, NTRK3, NTS, NUCB1, NUCB2, NUF2, NUP160, NUP210, NUSAP1, OCLN, OIP5, OPLAH, OPN3, ORC1, ORC6, OS9, OSBP, OSGIN1, OSMR, OSTC, OXTR, P3H2, P4HB, PABIR2, PAFAH1B3, PAQR4, PARD3B, PARP1, PAWR, PBK, PBX1, PCDH1, PCDH9, PCK2, PCLAF, PDCD4, PDE10A, PDE4B, PDE4D, PDE7B, PDGFB, PDGFD, PDIA3, PDIA4, PDIA5, PDIA6, PDK4, PDLIM5, PDP1, PEA15, PEAR1, PEG10, PFDN2, PFKFB3, PGM3, PHF19, PHGDH, PHLDA3, PI4K2A, PIF1, PIGA, PIMREG, PJA2, PKDCC, PKMYT1, PLB1, PLCD1, PLCD3, PLCXD2, PLEC, PLEKHG1, PLEKHG3, PLEKHG4, PLK1, PLK2, PLK3, PLPP5, PLXNB3, PMAIP1, PMEPA1, PMP22, PNKD, PNMA2, PNPLA8, PNRC1, PODXL, POLA2, POLD1, POLE2, POLR2E, POLR2L, POLRMT, PON2, PON3, POPDC3, PPAN-P2RY11, PPIB, PPIF, PPP1R15A, PPP1R3B, PPP5C, PRC1, PRKAB2, PRKCE, PRKCZ, PRNP, PRR11, PRRC1, PRSS16, PSAT1, PSMC3IP, PSPC1, PSPH, PSRC1, PTGS2, PTP4A1, PTTG1, PXDC1, PXN, PYCR1, PYGB, RAB1A, RAB39B, RAB5A, RAB6A, RABAC1, RACGAP1, RAD23A, RANBP1, RAP2B, RAPGEF2, RASSF10, RBBP7, RBCK1, RBM14, RCN1, RDX, RFC3, RFC4, RFC5, RGS2, RGS9, RHBDD1, RHOBTB2, RHOQ, RHPN2, RIN2, RIOK3, RIT1, RMI2, RNASE4, RNASEH2C, RND3, RNF145, RNF19B, ROCK2, RPA2, RPN1, RPS6KA2, RRAS2, RRBP1, RRM1, RRM2, RSL24D1, RSPO3, RUBCN, RUSC2, RUSF1, S100A6, SACK1D, SAMD11, SAPCD2, SARAF, SBK2, SCARA5, SCD, SCG2, SDF2L1, SEC11C, SEC14L1, SEC23B, SEC24D, SEC31A, SEC61A1, SEC61B, SEC61G, SEC63, SEL1L, SEL1L3, SELENOK, SELENOS, SELENOW, SEMA6B, SEPTIN5, SERF1A, SERP1, SERPINB8, SERPINB9, SERPINE1, SERPINE2, SESN2, SETX, SFMBT2, SFPQ, SFRP1, SGK2, SGK3, SGO2, SGTB, SH3BGRL3, SH3BP4, SH3KBP1, SH3PXD2A, SHC1, SHMT1, SIK1, SIL1, SIM2, SKA3, SKP2, SLBP, SLC16A12, SLC16A2, SLC16A3, SLC1A4, SLC1A5, SLC22A31, SLC25A10, SLC25A11, SLC26A2, SLC29A4, SLC2A4RG, SLC33A1, SLC35A4, SLC35B1, SLC35C1, SLC35D2, SLC35F6, SLC38A1, SLC39A14, SLC46A1, SLC6A6, SLC6A9, SLC7A1, SLC7A11, SLFN11, SLFN5, SMAD6, SMC2, SMOC1, SMURF2, SND1, SNN, SNRNP25, SNRNP70, SOCS5, SORCS2, SPAG5, SPATA18, SPATA31E1, SPC24, SPC25, SPCS2, SPCS3, SPIRE1, SPRYD4, SPX, SQLE, SQSTM1, SRSF2, SRXN1, SSR1, SSR2, SSR3, SSR4, ST3GAL5, ST6GAL2, ST6GALNAC4, STARD13, STARD4, STAT1, STEAP3, STIL, STMN1, STT3A, STT3B, STX5, SULF2, SUN2, SURF4, SUSD2, SVIL, SYNE2, SYT1, SYT12, SYVN1, TACC3, TARS1, TARS3, TBC1D2, TCEA1, TCF19, TCP11L1, TDP2, TELO2, TES, TESC, TFAP2A, TFAP2C, TFDP1, TFPI, TFPI2, TGOLN2, THBS1, THEM6, THSD7A, TICRR, TIMELESS, TIMM13, TIMM17A, TIPE1, TK1, TKT, TLCD2, TM4SF1, TM4SF4, TMED10, TMED2, TMED5, TMED7, TMED7-TICAM2, TMED9, TMEM39A, TMEM41B, TMEM45A, TMEM50B, TMEM87B, TMPO, TNFRSF10A, TNFRSF10B, TNFRSF1A, TNS3, TNS4, TONSL, TOP2A, TOX, TP53I3, TP53INP1, TPX2, TRAF2, TRIB3, TRIM25, TRIM28, TRIM5, TRIML2, TRIO, TRIP13, TROAP, TSC22D3, TSKU, TTC17, TUBA1B, TUBA1C, TUBB, TUBB4B, TUBE1, TUBG1, TUFT1, TVP23C-CDRT4, TXNDC11, TXNIP, U2AF2, UAP1, UBAP2L, UBASH3B, UBC, UBE2H, UBE2J1, UBE2S, UBTF, UFM1, UGGT1, UGT1A6, UHRF1, ULBP1, UNG, USB1, USO1, USP53, VAV3, VCAN, VEGFA, VGLL4, WARS1, WDR45, WDR62, WDR76, WFS1, WIPI1, WNT7B, WRAP53, WWC1, WWC3, XAGE1A, XAGE1B, XBP1, XIAP, XPC, XPO1, XPOT, XRCC2, XRCC3, YARS1, YIPF5, ZBTB21, ZCCHC7, ZDBF2, ZDHHC12, ZDHHC9, ZFAND2A, ZFAND5, ZMAT3, ZMYM3, ZNF207, ZNF555, ZNF618, ZWINT, ZXDB
Column: 41419_2021_3675_MOESM2_ESM.xlsx-Supplementary_Table_2-Supplementary_Table_2_List_of_differentially_expressed_genes_identified_in_FCN3-overexpressing_cells
Caption: computational pipelines identified 1055 DEGs with FDR < 0.01 (Fig. 5A and Supplementary Table **2**)  Supplementary Table 2

Paper: PMC8050313
